Paper: PMC11380268
Source: Rummagene, which extracts columns of genes from supplementary tables. Genes are given as human symbols even where the study used another organism, and not in the table's order.

Column: jnd-11-jnd230172-s001.docx-0-Gene
Genes (110): ABCD1, ACAD9, ACY1, AGK, ALDH18A1, ALS2, AMPD2, ARX, ATL3, ATP2B4, AUH, BEAN1, CACNA1S, CASQ1, CCDC88A, CHMP1B, CLCN2, COASY, COLQ, COX10, CP, CYP7B1, DDC, DES, DMPK, DOCK3, DRP2, EEF2, EIF2B2, ENTPD1, ERCC8, FAH, FBXL4, FGD4, FLNC, FXN, GCDH, GJB1, GLA, GM2A, GPRIN1, HACD1, HIBCH, HNRNPA1, HRAS, ITPA, KCNA4, KCNJ1, KIF1B, L2HGDH, LDB3, LMNB1, LRP4, MARS2, MEF2C, MOCOS, MSTO1, MTM1, MTRFR, MYH2, MYORG, NDRG1, NDUFAF3, NDUFB3, NDUFV1, NGF, NSUN2, OPTN, PANK2, PDHA1, PEX7, PHKB, PIEZO2, PLP1, PNPT1, POMGNT1, PRDM12, PRKCG, PRX, PYCR2, RBCK1, RNASEH2A, RNF170, RYR1, SCN4A, SDHD, SGCD, SH3TC2, SLC16A1, SLC22A5, SLC2A1, SLC52A3, SLC6A8, SNX14, SSR4, SUCLG1, SUOX, TACR1, TDP1, TK1, TNFRSF25, TNPO3, TRAPPC11, TRMT5, TTR, UBA2, UBTF, VIPAS39, WARS1, YARS2

Column: jnd-11-jnd230172-s001.docx-0-Coverage
Genes (117): AARS1, ABCD1, ACER3, ADGRG6, AIFM1, ALG14, ALS2, ANO3, ARHGEF10, ASXL1, ATP1A3, ATP2B4, BAG3, BRAT1, CACNA1A, CAPN1, CASQ1, CFL2, CHRNE, CNTN1, COL6A1, COLQ, COX6A2, CRLF1, CTSF, DARS2, DDC, DHTKD1, DNAJC12, DPM2, EARS2, EEF2, ELOVL5, ERCC1, ETFDH, FASTKD2, FBXL4, FKBP14, FOXG1, GATM, GFER, GJB1, GLS, GNE, GRN, HEPACAM, HIBCH, HOXB1, HSPD1, INPP5K, KAT6B, KCNA4, KCNT1, KLHL41, LAMB2, LIPE, LMNB1, MAP3K20, MECR, MLC1, MPZ, MSTO1, MUSK, MYL1, NAGLU, NDUFA2, NDUFAF3, NDUFS4, NEFL, NOTCH1, OCRL, OPTN, PDCD6, PEX1, PEX26, PGK1, PHKB, PLA2G6, PNKD, POLR1C, POTEF, PRDM12, PROC, PUM1, RAB7A, RFC1, RNASEH2A, RRM2B, SARS2, SCYL1, SFTPA1, SGCD, SLA2, SLC19A3, SLC25A22, SLC35A3, SLC52A3, SNAP25, SPAST, SPTBN4, STUB1, SUCLG1, SYNJ1, TARS2, TGM6, TMEM187, TNFRSF25, TPI1, TRIM2, TSFM, TWNK, UBA2, VAPB, VPS13D, WWOX, ZFYVE26, ZNF335

Column: jnd-11-jnd230172-s001.docx-0-Gene_1
Genes (116): AARS1, ACADM, ADAR, AGL, ALDH3A2, ALG14, AMT, APTX, ASAH1, ATM, ATP1A3, B3GALNT2, BEST1, C19orf12, CACNA2D2, CAPN1, CCL13, CHMP2B, CLCNKB, COL12A1, COL6A1, COX14, CPLANE1, CTC1, D2HGDH, DARS2, DGAT2, DNA2, DOCK6, DST, EARS2, EIF2B3, EOGT, ERGIC1, FAM111B, FASTKD2, FGF14, FLVCR1, GAA, GCH1, GFER, GLB1, GMPPB, GRID2, HADHA, HEPACAM, HNRNPA2B1, HSD17B4, IER3IP1, ITPR1, KAT6B, KCNJ10, KIF1C, LAMA1, LDHA, LIPE, LRPPRC, MAT1A, MEGF10, MOCS1, MPZ, MTMR14, MYH3, MYOT, NDUFA1, NDUFA2, NDUFB9, NDUFV2, NGLY1, NT5C2, OCRL, PARK7, PDK3, PEX14, PFKM, PGK1, PIGA, PMM2, PODXL, POMGNT2, POTEF, PRKDC, PSAP, PYGM, RBPJ, RFC1, RNF216, SACS, SCN9A, SELENON, SFTPA1, SHANK3, SLC16A2, SLC25A1, SLC30A10, SLC35A3, SLC9A1, SOD1, SPG7, STAC3, STUB1, SURF1, TAF1, TELO2, TK2, TMEM187, TNXB, TRAPPC9, TRPV4, TUBB2A, TWNK, UNC13A, VLDLR, WASHC5, ZBTB42, ZFYVE26

Column: jnd-11-jnd230172-s001.docx-0-Gene_2
Genes (114): ABHD12, ACOX1, ADSL, AFG2A, AIMP1, ALDH3A2, AMACR, ANO5, ARL13B, ATAD3A, ATM, ATP5F1D, BCAP31, BSCL2, CACNA1B, CACNA2D2, CAV3, CHAT, CHRNG, CNTNAP1, COL12A1, COQ2, COX6B1, CRPPA, CWF19L1, D2HGDH, DDHD1, DLAT, DNAJC19, DPM3, DST, EGFL7, ELP1, ERCC2, EXOSC3, FAM111B, FBXO38, FKRP, FOXRED1, GBA1, GCH1, GJB3, GLS2, GNPDA1, GSN, HADHA, HINT1, HOXD10, HTRA1, ISCA2, ITPR1, KCNC1, KCTD17, KMT2B, LAMC1, LDHA, LMNB2, MAPRE3, MED12, MME, MOCS1, MTCH1, MYBPC1, MYO18B, NALCN, NDUFA1, NDUFAF4, NDUFS6, NEK9, NOTCH3, NT5C2, ORAI1, PDE10A, PEX10, PEX3, PFKM, PHKG2, PLEC, PNKP, POLR1D, POMGNT2, PRDX6, PRPS1, PURA, RAPSN, RBPJ, RNASEH2B, RTN2, SBF1, SDHA, SELENON, SGCE, SLC12A1, SLC1A3, SLC25A32, SLC30A10, SLC5A7, SNAP29, SPTLC1, STAC3, SUMF1, SYT2, TH, TK2, TNNI2, TPM2, TRIM32, TTC19, TUBB2A, UBAP1, VARS1, VPS33B, WWTR1, ZBTB42

Column: jnd-11-jnd230172-s001.docx-0-Coverage_1
Genes (116): AARS2, ACADS, ADCY5, AGRN, AIMP1, ALG2, ANG, AR, ASCC1, ATAD3A, ATP1A4, B4GALNT1, BICD2, C1QBP, CACNA1B, CAPN3, CCT5, CHRNA1, CLN6, CNTNAP1, COL6A2, COX15, CPLX1, CTDP1, CWF19L1, DCAF17, DHCR24, DNAAF3, DOK7, DPM3, EBF3, EIF2B4, EPRS1, ERLIN1, EXOSC3, FBLN5, FGFRL1, FLVCR2, GALC, GBA1, GFM1, GLDN, GNAL, GRIN1, GSN, HEXA, HNRNPDL, HSPB1, IFIH1, ISCA2, KBTBD13, KCNJ2, KIF5A, LAMA2, LAMC1, LIPT1, LRSAM1, MATR3, MFN2, MME, MR1, MTMR2, MYH7, MYPN, NALCN, NDUFA9, NDUFS1, NDUFV3, NIPA1, NOTCH3, OMA1, PAX7, PDSS1, PEX16, PEX3, PGM1, PIGY, PMP2, POGLUT1, POLR1D, PPOX, PRKN, PSEN1, PYROXD1, RAPSN, RIPK4, RPH3A, SAMD9L, SCO1, SDHA, SFTPA2, SHPK, SLC17A5, SLC25A12, SLC25A32, SLC39A14, SMCHD1, SOX10, SPR, SPTLC1, STX1B, SYCP2, TAF2, TFG, TH, TMEM240, TOP3A, TRDN, TSC1, TTC19, TYMP, UNC80, VMA21, WDR45, WWTR1, ZFYVE27

Column: jnd-11-jnd230172-s001.docx-0-Gene_3
Genes (110): ABHD5, ACTA1, ADSS1, AGRN, ALDH5A1, AMN, AP4B1, ARNT2, ASCC1, ATN1, BCL11B, BTD, C1QBP, CACNB2, CAVIN1, CHCHD10, CHST14, CLN6, COL13A1, COQ8A, COX7B, CRYAB, CTDP1, DAB1, DDHD2, DLL4, DNM2, DOK7, DYNC1H1, EGR2, EMD, ERCC5, ERLIN1, FKTN, FTL, GALC, GCK, GJC2, GLUL, GPI, GRIN1, HADHB, HK1, HPCA, HTT, HYCC1, IFIH1, JPH1, KCNC3, KIF14, KRT17, LAMA2, LETM1, LMOD3, MAPT, MED25, MFN2, MOCS2, MYF6, MYO9A, MYPN, NDUFA10, NDUFAF5, NDUFS7, NEU1, NIPA1, NTRK1, PABPN1, PDGFB, PEX11B, PEX16, PFN1, PHYH, PLEKHG2, PNPLA2, POGLUT1, POMK, PREPL, PRPS1L1, PUS1, PYROXD1, REEP1, RUBCN, SBF2, SCO1, SEPSECS, SGCG, SLC12A3, SLC1A4, SLC25A12, SLC30A9, SLC6A3, SNCA, SPEG, SPR, STAMBP, SUN1, TAC4, TBCK, TFG, TM4SF20, TNNT1, TPM3, TRIP4, TSC1, TUBB3, VARS2, VRK1, WDR45, ZC4H2

Column: jnd-11-jnd230172-s001.docx-0-Coverage_2
Genes (116): ABAT, ACADVL, ADCY6, ADSS1, AKR1B1, ALG3, ANK3, AREG, ARNT2, ATCAY, ATP2A1, B4GALT1, BIN1, BTD, CACNA1E, CARS2, CDK5, CHRNB1, CHST14, COA7, COL6A3, COX20, CPT1C, CRYAB, CYP27A1, DCAF8, DHFR, DNAJB2, DNM2, DPYS, ECEL1, EIF2B5, ERBB3, ERCC5, EXOSC8, FBN1, FHL1, FMR1, FTL, GBA2, GFPT1, GLE1, GNAO1, GPI, GYG1, HEXB, HNRNPH1, HSPB3, HTT, ISCU, KCNA1, KCNJ5, KIF5C, KRT17, LAMP2, LITAF, LYRM7, MCM3AP, MED25, MMP12, MRPS22, MTPAP, MYH7B, MYO9A, NARS2, NDUFAF1, NDUFS2, NEB, NEU1, NRXN1, OPA1, PC, PDSS2, PEX11B, PEX5, PHGDH, PINK1, PMP22, PNPLA2, POLR3A, PPP2R1A, PRKRA, PTEN, PUS1, RARS1, RMND1, RPIA, SAMHD1, SBF2, SDHAF1, SGCA, SIGMAR1, SLC18A3, SLC1A4, SLC25A4, SLC46A1, SMN1, SP8, SPEG, SPTLC2, STXBP1, SYNE1, TANGO2, TBCK, THAP1, TMEM43, TOR1A, TREM2, TRIP4, TTN, TYROBP, UPB1, VPS11, VRK1, XPR1, ZNF142

Column: jnd-11-jnd230172-s001.docx-0-Gene_4
Genes (115): ACACA, ACTB, ADCY6, AHDC1, ALDH6A1, AMPD1, AP4S1, AREG, ASNS, ATP1A1, ATP7B, BCS1L, BIN1, C9orf72, CACNB4, CCDC78, CHKB, CHRNB1, CLP1, COL4A1, COQ9, COX8A, CPT1C, CTDSP2, DAG1, DEAF1, DMD, DNAJB2, DPAGT1, DYRK1A, EIF2B1, ENO3, ERBB3, ETFA, FANCA, FDX2, FLAD1, FMR1, GAN, GDAP1, GK, GLYCTK, GNAO1, GRM1, HARS1, HMBS, HPRT1, HSPB3, IGHMBP2, JPH3, KCND3, KIF1A, KIF5C, LAMA5, LGI4, LPIN1, MARS1, MCM3AP, MGME1, MORC2, MTHFR, MYH14, MYH7B, NADK2, NDUFA11, NDUFAF6, NDUFS8, NEB, NKX2-1, NUBPL, PAFAH1B1, PDGFRB, PDSS2, PEX19, PGAM2, PI4KA, PLEKHG5, PMP22, POLG, POMT1, PRKAG2, PRRT2, PTEN, QARS1, REEP2, RNASET2, RXYLT1, SAMHD1, SCO2, SEPTIN9, SH2D3C, SLC12A6, SLC18A3, SLC25A19, SLC33A1, SLC6A4, SNIP1, SP8, SPTAN1, STAT1, SUN2, TACO1, TANGO2, TGFB1, TMEM126B, TNNT3, TPP1, TREM2, TSEN2, TUBB4A, UBQLN2, VCP, VPS11, WDR81, ZEB2

Column: jnd-11-jnd230172-s001.docx-0-Coverage_3
Genes (116): ABCA1, ACD, ACTB, AFG3L2, ALAD, ALG6, ANO10, AP4S1, ARSA, ATL1, ATP2B3, B4GAT1, BCS1L, CACNA1G, CASK, CFH, CHKB, CLCN1, COA8, COLEC12, COX6A1, COX8A, CSF1R, CYP2U1, DCTN1, DHH, DMD, DNMT1, DPYSL2, EDNRB, ELOVL4, ENO3, ERCC6, FA2H, FBN2, FIG4, FLAD1, FUS, GBE1, GJA1, GLRA1, GLYCTK, GPR88, GYS1, HEXIM1, HOOK1, HPRT1, IBA57, ITGA7, KCNA2, KCNMA1, KIF1A, KY, LARGE1, LMNA, LYST, MARS1, MED9, MMUT, MSTN, MTTP, MYH14, MYOD1, NAT8, NDUFAF2, NDUFS3, NDUFS8, NFU1, NSD2, OPA3, PCDH12, PDGFRB, PEX12, PEX6, PHKA1, PIP5K1C, PLEKHG5, PNPLA6, POLR3B, POPDC1, PPP2R2B, PRNP, PRRT2, PXMP2, RARS2, RNASEH1, RPS6KC1, RXYLT1, SCN11A, SDHB, SGCB, SIL1, SLC12A6, SLC20A2, SLC25A46, SLC52A2, SMN2, SNIP1, SPG11, SQSTM1, SUCLA2, SYNE2, TACO1, TCAP, TIA1, TMEM70, TOR1AIP1, TPP1, TRMT10A, TTPA, UBA1, VAMP1, VCP, VWA3B, YARS1, ZNF260

Column: jnd-11-jnd230172-s001.docx-0-AAAS
Genes (116): ACAD9, ACD, ADGRG1, AHI1, ALDOA, AMPD2, ANO10, ARHGAP31, ASPA, ATP1A2, AUH, B4GAT1, BMP4, CA8, CAMTA1, CCDC88A, CFH, CHRND, CNBP, COL4A2, COX10, COX6A1, CPT2, CTNS, DARS1, DES, DHH, DNAJB6, DPM1, DYSF, EIF2B2, ELOVL4, ERBB4, ETFB, FARS2, FGD4, FIG4, FOXC1, GARS1, GFAP, GLA, GLRA1, GNB4, GRM7, HCRT, HNRNPA1, HOOK1, HSPB8, INF2, KARS1, KCNJ1, KCNMA1, KLHL40, LAMB1, LIMS2, LRP4, LYST, MCOLN1, MICU1, MPV17, MTM1, MTTP, MYH8, NAGA, NDUFA12, NDUFB3, NDUFS3, NEFH, NKX6-2, OAT, PANK2, PCDH12, PDYN, PEX2, PGAP1, PIEZO2, PIP5K1C, PMPCA, POLG2, POMT2, PRKCG, PRNP, PTS, QDPR, RETREG1, RNF170, RPS6KC1, SARS1, SCP2, SETX, SH3TC2, SIL1, SLC19A1, SLC25A20, SLC35A2, SLC6A8, SMN2, SPART, SPTBN2, STIM1, SUOX, SYNE2, TARDBP, TGM5, TMEM165, TNPO3, TOR1AIP1, TREX1, TSEN54, TUFM, UBTF, VAMP1, VPS13A, WNK1, ZFR, ZNF260
